Paper: PMC11451117
Gene lists read by software from the paper's tables and supplementary files (Rummagene). Names were converted to human gene symbols, whatever the organism studied; row order is not kept.

Column: 12943_2024_2134_MOESM4_ESM.xlsx-Cohort-Groupe
Genes (12): ALK, BRAF, EGFR, ERBB2, ERBB3, IDH1, KRAS, MET, NF1, PTEN, RET, ROS1

Column: 12943_2024_2134_MOESM5_ESM.xlsx-Feuil1-Cohort
Genes (5): ALK, BRAF, EGFR, ERBB2, KRAS
